Paper: PMC6127089
Gene lists read by software from the paper's tables and supplementary files (Rummagene). Names were converted to human gene symbols, whatever the organism studied; row order is not kept.

Column: 41388_2018_Article_341.nxml--Molecular_alterations
Caption: the importance of the tumour microenvironment in GC metastatic progression, as discussed below (Table **3**)  MMPs regulating EMTMMP1MMP2MMP7MMP9MMP11MMP14MT3-MMP
Genes (24): FOXK1 SRF LGMN SALL4 KDM4B MICAL2 RBP2 TBL1XR1 CUL4A IL6 CUL4B TNK2 ARHGDIB CCR7 IL17A ECM1 SPOCK1 RAB11FIP2 SENP3 DAPK3 FOXM1 TMPRSS4 EGF IFITM2

Column: 41388_2018_Article_341.nxml--MMPs
Caption: the importance of the tumour microenvironment in GC metastatic progression, as discussed below (Table **3**)  MMPs regulating EMTMMP1MMP2MMP7MMP9MMP11MMP14MT3-MMP
Genes (7): MMP16 MMP7 MMP1 MMP9 MMP2 MMP14 MMP11
